Paper: PMC11084186
Source: Rummagene, which extracts columns of genes from supplementary tables. Genes are given as human symbols even where the study used another organism, and not in the table's order.

Column: ijms-25-04954.nxml-Table_2-Gene_Name
Genes (7): BGLAP, COL3A1, DMP1, SOST, RUNX2, GAPDH, COL1A1
